Paper: PMC11211890
Source: Rummagene, which extracts columns of genes from supplementary tables. Genes are given as human symbols even where the study used another organism, and not in the table's order.

Column: mmc1.xlsx-Sheet1-The_identified_95_prognostic_GSCRGs_based_on_the_univariate_Cox_regression_analysis
Genes (90): ACAA2, ADAM12, ANXA1, AQP5, ARAP3, ARL9, ARSD, BCAT1, CASP6, CAVIN1, CCDC8, CD58, CEP112, CHI3L1, COL5A2, COL8A1, CPQ, EFEMP2, EMP3, EVA1C, FABP5, FAM114A1, FBXO17, FKBP9, FMOD, FSTL1, G0S2, GGACT, GPX8, GSAP, HDHD3, HFE, IGFBP2, KHNYN, LATS2, LCTL, LGALS1, LGALS3, LOXL1, MAP1LC3C, MARVELD1, MCUB, MEOX2, MOXD1, MSN, NTAN1, OCIAD2, OSMR, PDLIM4, PDPN, PHETA2, PINLYP, PLA2G5, PLAT, PLP2, PRICKLE3, PSRC1, QNG1, RAB34, RAB36, RARRES2, RBP1, RINL, SH2D4A, SHROOM3, SLC25A24, SLC2A10, SLC43A3, SMIM3, SPATS2L, STEAP3, SWAP70, TAGLN2, TCEA3, TEAD3, TIMP1, TMBIM1, TMEM71, TMT1B, TNFAIP6, TNFRSF11B, TOM1L1, TSTD1, TTC12, TUBA1C, ULBP3, VASN, VAV3, XKR8, YIPF1
